Paper: PMC12381983
Gene lists read by software from the paper's tables and supplementary files (Rummagene). Names were converted to human gene symbols, whatever the organism studied; row order is not kept.

Column: IRNF_A_2547306_SM0962.docx-0-Unnamed_0
Genes (35): UMOD CEP164 TMEM67 XPNPEP3 ALG5 CEP290 ANKS6 COL4A4 PAX2 PKHD1 TTC21B TULP3 ALG9 PKD2 ALG8 TSC2 TSC1 VHL GANAB HNF1B MAPKBP1 NPHP1 PRKCSH GLA INVS PKD1 COL4A1 DNAJB11 NPHP3 DZIP1L NPHP4 FLCN CEP83 WDR19 IFT140

Column: IRNF_A_2547306_SM0962.docx-8-Gene
Genes (5): WDR19 ALG9 NPHP4 TTC21B CEP290

Column: IRNF_A_2547306_SM0962.docx-10-ALG9
Genes (11): FLCN ANKS6 COL4A1 PKHD1 COL4A4 NPHP3 GANAB PAX2 NPHP4 CEP83 CEP290

Column: IRNF_A_2547306_SM0962.docx-11-TSC1
Genes (6): TSC1 TSC2 TTC21B WDR19 UMOD ZNF423
